Paper: PMC6328607 (part 15 of 15)
Gene lists read by software from the paper's tables and supplementary files (Rummagene). Names were converted to human gene symbols, whatever the organism studied; row order is not kept.

Column: 41467_2018_7987_MOESM5_ESM.xlsx-Gene-Sets-Unnamed_1011
Caption: (Weighted), and Metric for ranking genes (t Test). Values represent the False Discovery Rate (-log**2**)  Supplementary Data 2
Genes (7): NDUFAF2, TRRAP, LANCL2, NUDCD2, TK1, SLIT2, FKBP14

Column: 41467_2018_7987_MOESM5_ESM.xlsx-Gene-Sets-Unnamed_1012
Caption: (Weighted), and Metric for ranking genes (t Test). Values represent the False Discovery Rate (-log**2**)  Supplementary Data 2
Genes (7): TRMT6, NECAP1, SMN1, TM4SF20, LHFPL2, ENO3, TSC22D3

Column: 41467_2018_7987_MOESM5_ESM.xlsx-Gene-Sets-Unnamed_1013
Caption: (Weighted), and Metric for ranking genes (t Test). Values represent the False Discovery Rate (-log**2**)  Supplementary Data 2
Genes (7): MT1X, TSPAN17, TSLIG3A, NEIL2, TM7SF2, SMARCA1, USP31

Column: 41467_2018_7987_MOESM5_ESM.xlsx-Gene-Sets-Unnamed_1014
Caption: (Weighted), and Metric for ranking genes (t Test). Values represent the False Discovery Rate (-log**2**)  Supplementary Data 2
Genes (7): KBTBD2, TSPAN3, TMEFF1, NEIL3, SMC2, TPCN1, SRPRA

Column: 41467_2018_7987_MOESM5_ESM.xlsx-Gene-Sets-Unnamed_1015
Caption: (Weighted), and Metric for ranking genes (t Test). Values represent the False Discovery Rate (-log**2**)  Supplementary Data 2
Genes (6): NEK2, TTC3, TMEFF2, STK40, SMC4, ERI2

Column: 41467_2018_7987_MOESM5_ESM.xlsx-Gene-Sets-Unnamed_1016
Caption: (Weighted), and Metric for ranking genes (t Test). Values represent the False Discovery Rate (-log**2**)  Supplementary Data 2
Genes (6): EMD, NMRAL1, NEK4, TMEM119, SMG7, CREG1

Column: 41467_2018_7987_MOESM5_ESM.xlsx-Gene-Sets-Unnamed_1017
Caption: (Weighted), and Metric for ranking genes (t Test). Values represent the False Discovery Rate (-log**2**)  Supplementary Data 2
Genes (6): CREB3L1, LARP4B, TUBB, TMEM120B, NEK6, CLTC

Column: 41467_2018_7987_MOESM5_ESM.xlsx-Gene-Sets-Unnamed_1018
Caption: (Weighted), and Metric for ranking genes (t Test). Values represent the False Discovery Rate (-log**2**)  Supplementary Data 2
Genes (7): POLR2D, MAP3K5, SNRPB, SLC7A6, TUFT1, NENF, TMEM127

Column: 41467_2018_7987_MOESM5_ESM.xlsx-Gene-Sets-Unnamed_1019
Caption: (Weighted), and Metric for ranking genes (t Test). Values represent the False Discovery Rate (-log**2**)  Supplementary Data 2
Genes (7): SNTG1, NETO2, DYNC2H1, TYROBP, TMEM139, ATP5MC1, SLAIN1

Column: 41467_2018_7987_MOESM5_ESM.xlsx-Gene-Sets-Unnamed_1020
Caption: (Weighted), and Metric for ranking genes (t Test). Values represent the False Discovery Rate (-log**2**)  Supplementary Data 2
Genes (6): TMEM158, ZCCHC10, TIMM8A, NF2, UAP1L1, SNX24

Column: 41467_2018_7987_MOESM5_ESM.xlsx-Gene-Sets-Unnamed_1021
Caption: (Weighted), and Metric for ranking genes (t Test). Values represent the False Discovery Rate (-log**2**)  Supplementary Data 2
Genes (7): SNX5, ATP6V0E2, TMEM160, UBE2C, NGLY1, FBXO17, CXCL9

Column: 41467_2018_7987_MOESM5_ESM.xlsx-Gene-Sets-Unnamed_1022
Caption: (Weighted), and Metric for ranking genes (t Test). Values represent the False Discovery Rate (-log**2**)  Supplementary Data 2
Genes (7): TMEM170B, SAPCD2, SORBS3, UBE2D1, NIN, FBH1, U2AF2

Column: 41467_2018_7987_MOESM5_ESM.xlsx-Gene-Sets-Unnamed_1023
Caption: (Weighted), and Metric for ranking genes (t Test). Values represent the False Discovery Rate (-log**2**)  Supplementary Data 2
Genes (7): GLIPR1, TMEM171, SHKBP1, NIP7, PA2G4, SORCS1, UGP2

Column: 41467_2018_7987_MOESM5_ESM.xlsx-Gene-Sets-Unnamed_1024
Caption: (Weighted), and Metric for ranking genes (t Test). Values represent the False Discovery Rate (-log**2**)  Supplementary Data 2
Genes (7): STING1, SOX13, EFCAB11, ACSL5, USP18, LMAN1, NISCH

Column: 41467_2018_7987_MOESM5_ESM.xlsx-Gene-Sets-Unnamed_1025
Caption: (Weighted), and Metric for ranking genes (t Test). Values represent the False Discovery Rate (-log**2**)  Supplementary Data 2
Genes (7): SCPEP1, SPAG1, NKX3-1, USP2, USP36, NEMP1, GOLT1B

Column: 41467_2018_7987_MOESM5_ESM.xlsx-Gene-Sets-Unnamed_1026
Caption: (Weighted), and Metric for ranking genes (t Test). Values represent the False Discovery Rate (-log**2**)  Supplementary Data 2
Genes (6): CEMIP2, PUS7L, USP20, RAB1A, UHMK1, SPAG5

Column: 41467_2018_7987_MOESM5_ESM.xlsx-Gene-Sets-Unnamed_1027
Caption: (Weighted), and Metric for ranking genes (t Test). Values represent the False Discovery Rate (-log**2**)  Supplementary Data 2
Genes (7): SPARC, CDH18, TAS1R2, BSG, NLE1, TMEM201, USP24

Column: 41467_2018_7987_MOESM5_ESM.xlsx-Gene-Sets-Unnamed_1028
Caption: (Weighted), and Metric for ranking genes (t Test). Values represent the False Discovery Rate (-log**2**)  Supplementary Data 2
Genes (7): PACC1, CAMKK2, VAMP5, AKR1C1, NLK, ZFP69, SPARCL1

Column: 41467_2018_7987_MOESM5_ESM.xlsx-Gene-Sets-Unnamed_1029
Caption: (Weighted), and Metric for ranking genes (t Test). Values represent the False Discovery Rate (-log**2**)  Supplementary Data 2
Genes (7): TMEM47, SORBS1, FAT4, NME7, BUB3, VCAM1, SPATA22

Column: 41467_2018_7987_MOESM5_ESM.xlsx-Gene-Sets-Unnamed_1030
Caption: (Weighted), and Metric for ranking genes (t Test). Values represent the False Discovery Rate (-log**2**)  Supplementary Data 2
Genes (7): WDR18, NDC1, POLR2L, SLC39A7, NMNAT2, VEPH1, SPATA6

Column: 41467_2018_7987_MOESM5_ESM.xlsx-Gene-Sets-Unnamed_1031
Caption: (Weighted), and Metric for ranking genes (t Test). Values represent the False Discovery Rate (-log**2**)  Supplementary Data 2
Genes (7): TMEM54, PAIP2B, NMT2, HEXA, EZR, LASP1, SPC24

Column: 41467_2018_7987_MOESM5_ESM.xlsx-Gene-Sets-Unnamed_1032
Caption: (Weighted), and Metric for ranking genes (t Test). Values represent the False Discovery Rate (-log**2**)  Supplementary Data 2
Genes (7): TBC1D2, CDH6, NMU, VIM, MSRA, SPC25, PIP4P1

Column: 41467_2018_7987_MOESM5_ESM.xlsx-Gene-Sets-Unnamed_1033
Caption: (Weighted), and Metric for ranking genes (t Test). Values represent the False Discovery Rate (-log**2**)  Supplementary Data 2
Genes (6): SPCS3, FSD1L, PEBP1, VLDLR, TLCD4, NNMT

Column: 41467_2018_7987_MOESM5_ESM.xlsx-Gene-Sets-Unnamed_1034
Caption: (Weighted), and Metric for ranking genes (t Test). Values represent the False Discovery Rate (-log**2**)  Supplementary Data 2
Genes (7): MRAS, FHL3, NOC3L, VNN1, TMEM97, F3, SPECC1L

Column: 41467_2018_7987_MOESM5_ESM.xlsx-Gene-Sets-Unnamed_1035
Caption: (Weighted), and Metric for ranking genes (t Test). Values represent the False Discovery Rate (-log**2**)  Supplementary Data 2
Genes (7): SF3A2, NRP2, VSIG4, POP7, TMPO, NOL10, SPIN3

Column: 41467_2018_7987_MOESM5_ESM.xlsx-Gene-Sets-Unnamed_1036
Caption: (Weighted), and Metric for ranking genes (t Test). Values represent the False Discovery Rate (-log**2**)  Supplementary Data 2
Genes (6): PTPRF, CCDC8, MPHOSPH6, SPRED1, WASF2, NOL11

Column: 41467_2018_7987_MOESM5_ESM.xlsx-Gene-Sets-Unnamed_1037
Caption: (Weighted), and Metric for ranking genes (t Test). Values represent the False Discovery Rate (-log**2**)  Supplementary Data 2
Genes (7): TIPE1, NOP56, AXL, RNASEH2A, RASSF8, SPRY4, TCEAL9

Column: 41467_2018_7987_MOESM5_ESM.xlsx-Gene-Sets-Unnamed_1038
Caption: (Weighted), and Metric for ranking genes (t Test). Values represent the False Discovery Rate (-log**2**)  Supplementary Data 2
Genes (7): TIMP3, NOL7, WDR6, PAQR7, NCDN, SPTA1, TNNT2

Column: 41467_2018_7987_MOESM5_ESM.xlsx-Gene-Sets-Unnamed_1039
Caption: (Weighted), and Metric for ranking genes (t Test). Values represent the False Discovery Rate (-log**2**)  Supplementary Data 2
Genes (6): SPTLC2, NOL9, FIBIN, CTSL, WFDC2, TNNT3

Column: 41467_2018_7987_MOESM5_ESM.xlsx-Gene-Sets-Unnamed_1040
Caption: (Weighted), and Metric for ranking genes (t Test). Values represent the False Discovery Rate (-log**2**)  Supplementary Data 2
Genes (7): WTIP, TNS1, PIK3R2, EFEMP2, SERPINB9, NOLC1, SQLE

Column: 41467_2018_7987_MOESM5_ESM.xlsx-Gene-Sets-Unnamed_1041
Caption: (Weighted), and Metric for ranking genes (t Test). Values represent the False Discovery Rate (-log**2**)  Supplementary Data 2
Genes (7): PFKM, SRGAP2C, WWTR1, LHFPL6, TOP2A, TMEM144, NOM1

Column: 41467_2018_7987_MOESM5_ESM.xlsx-Gene-Sets-Unnamed_1042
Caption: (Weighted), and Metric for ranking genes (t Test). Values represent the False Discovery Rate (-log**2**)  Supplementary Data 2
Genes (7): NOP58, SRGN, NDN, WDR45, ACOT7, XPO1, TOP3B

Column: 41467_2018_7987_MOESM5_ESM.xlsx-Gene-Sets-Unnamed_1043
Caption: (Weighted), and Metric for ranking genes (t Test). Values represent the False Discovery Rate (-log**2**)  Supplementary Data 2
Genes (5): NEK6, OTUD7B, TOX2, SRSF12, RGS16

Column: 41467_2018_7987_MOESM5_ESM.xlsx-Gene-Sets-Unnamed_1044
Caption: (Weighted), and Metric for ranking genes (t Test). Values represent the False Discovery Rate (-log**2**)  Supplementary Data 2
Genes (7): COL11A1, SSBP1, LARP4, TPD52, NIPAL3, ZBED4, LCAT

Column: 41467_2018_7987_MOESM5_ESM.xlsx-Gene-Sets-Unnamed_1045
Caption: (Weighted), and Metric for ranking genes (t Test). Values represent the False Discovery Rate (-log**2**)  Supplementary Data 2
Genes (7): TPM1, SSR3, INHBA, ZBTB16, NPM1, SLC12A7, PRRC1

Column: 41467_2018_7987_MOESM5_ESM.xlsx-Gene-Sets-Unnamed_1046
Caption: (Weighted), and Metric for ranking genes (t Test). Values represent the False Discovery Rate (-log**2**)  Supplementary Data 2
Genes (7): TPM2, HS3ST3B1, ZBTB4, SSX2IP, S1PR3, NQO1, PKIG

Column: 41467_2018_7987_MOESM5_ESM.xlsx-Gene-Sets-Unnamed_1047
Caption: (Weighted), and Metric for ranking genes (t Test). Values represent the False Discovery Rate (-log**2**)  Supplementary Data 2
Genes (7): ITGA11, NR3C2, CXCL1, TPTE, TUT4, ST3GAL3, USP14

Column: 41467_2018_7987_MOESM5_ESM.xlsx-Gene-Sets-Unnamed_1048
Caption: (Weighted), and Metric for ranking genes (t Test). Values represent the False Discovery Rate (-log**2**)  Supplementary Data 2
Genes (6): ST3GAL6, SVEP1, NUDCD1, TPX2, NRAS, AKR7A2

Column: 41467_2018_7987_MOESM5_ESM.xlsx-Gene-Sets-Unnamed_1049
Caption: (Weighted), and Metric for ranking genes (t Test). Values represent the False Discovery Rate (-log**2**)  Supplementary Data 2
Genes (6): KDELR3, NRCAM, CEP89, TRAF4, ST6GAL2, WBP1L

Column: 41467_2018_7987_MOESM5_ESM.xlsx-Gene-Sets-Unnamed_1050
Caption: (Weighted), and Metric for ranking genes (t Test). Values represent the False Discovery Rate (-log**2**)  Supplementary Data 2
Genes (6): NRP1, SEPTIN11, STAMBPL1, RPP25, TRAF7, PDE5A

Column: 41467_2018_7987_MOESM5_ESM.xlsx-Gene-Sets-Unnamed_1051
Caption: (Weighted), and Metric for ranking genes (t Test). Values represent the False Discovery Rate (-log**2**)  Supplementary Data 2
Genes (6): MARCKS, TUSC1, UBE2T, STARD8, TRAM2, NSD1

Column: 41467_2018_7987_MOESM5_ESM.xlsx-Gene-Sets-Unnamed_1052
Caption: (Weighted), and Metric for ranking genes (t Test). Values represent the False Discovery Rate (-log**2**)  Supplementary Data 2
Genes (6): NSMAF, TREX2, ZMAT3, PIGF, MTAP, STC1

Column: 41467_2018_7987_MOESM5_ESM.xlsx-Gene-Sets-Unnamed_1053
Caption: (Weighted), and Metric for ranking genes (t Test). Values represent the False Discovery Rate (-log**2**)  Supplementary Data 2
Genes (6): NSUN5, RBPMS2, PDE5A, AKAP12, TRIB1, STC2

Column: 41467_2018_7987_MOESM5_ESM.xlsx-Gene-Sets-Unnamed_1054
Caption: (Weighted), and Metric for ranking genes (t Test). Values represent the False Discovery Rate (-log**2**)  Supplementary Data 2
Genes (6): NT5E, TRIM15, INTS7, PPFIBP1, LMO4, STIL

Column: 41467_2018_7987_MOESM5_ESM.xlsx-Gene-Sets-Unnamed_1055
Caption: (Weighted), and Metric for ranking genes (t Test). Values represent the False Discovery Rate (-log**2**)  Supplementary Data 2
Genes (6): TRIM42, STK10, ZFP62, NTN4, TCIM, AKR1B1

Column: 41467_2018_7987_MOESM5_ESM.xlsx-Gene-Sets-Unnamed_1056
Caption: (Weighted), and Metric for ranking genes (t Test). Values represent the False Discovery Rate (-log**2**)  Supplementary Data 2
Genes (5): STMN1, PPP1R14A, SRSF2, TRIO, NUCKS1

Column: 41467_2018_7987_MOESM5_ESM.xlsx-Gene-Sets-Unnamed_1057
Caption: (Weighted), and Metric for ranking genes (t Test). Values represent the False Discovery Rate (-log**2**)  Supplementary Data 2
Genes (7): CIAO2A, NUDC, LAMC3, ZFP90, TRIP13, NOTCH2, STRA6

Column: 41467_2018_7987_MOESM5_ESM.xlsx-Gene-Sets-Unnamed_1058
Caption: (Weighted), and Metric for ranking genes (t Test). Values represent the False Discovery Rate (-log**2**)  Supplementary Data 2
Genes (6): ADAMTSL4, PPRC1, AJUBA, UBASH3B, TRMT5, NUDCD1

Column: 41467_2018_7987_MOESM5_ESM.xlsx-Gene-Sets-Unnamed_1059
Caption: (Weighted), and Metric for ranking genes (t Test). Values represent the False Discovery Rate (-log**2**)  Supplementary Data 2
Genes (7): GPR176, STXBP6, NUDCD2, SLC25A16, ZSWIM6, TDO2, TROAP

Column: 41467_2018_7987_MOESM5_ESM.xlsx-Gene-Sets-Unnamed_1060
Caption: (Weighted), and Metric for ranking genes (t Test). Values represent the False Discovery Rate (-log**2**)  Supplementary Data 2
Genes (6): SUV39H1, NUDT15, DCBLD2, CUX1, TRPC3, KPRP

Column: 41467_2018_7987_MOESM5_ESM.xlsx-Gene-Sets-Unnamed_1061
Caption: (Weighted), and Metric for ranking genes (t Test). Values represent the False Discovery Rate (-log**2**)  Supplementary Data 2
Genes (6): TSEN15, NUDT21, PCDHGB7, TPBG, IDH2, SV2B

Column: 41467_2018_7987_MOESM5_ESM.xlsx-Gene-Sets-Unnamed_1062
Caption: (Weighted), and Metric for ranking genes (t Test). Values represent the False Discovery Rate (-log**2**)  Supplementary Data 2
Genes (6): LANCL2, VPS37C, SVEP1, NUDT5, PELO, TSPAN15

Column: 41467_2018_7987_MOESM5_ESM.xlsx-Gene-Sets-Unnamed_1063
Caption: (Weighted), and Metric for ranking genes (t Test). Values represent the False Discovery Rate (-log**2**)  Supplementary Data 2
Genes (6): AZI2, TRMT6, GXYLT2, TSPAN2, NUP107, SYDE1

Column: 41467_2018_7987_MOESM5_ESM.xlsx-Gene-Sets-Unnamed_1064
Caption: (Weighted), and Metric for ranking genes (t Test). Values represent the False Discovery Rate (-log**2**)  Supplementary Data 2
Genes (6): IFITM3, TSPAN3, SYDE2, ANTXR2, TSLIG3A, NUP133

Column: 41467_2018_7987_MOESM5_ESM.xlsx-Gene-Sets-Unnamed_1065
Caption: (Weighted), and Metric for ranking genes (t Test). Values represent the False Discovery Rate (-log**2**)  Supplementary Data 2
Genes (6): GPX7, TSPAN32, SYNJ2, NUP155, LRIG1, FBLN1

Column: 41467_2018_7987_MOESM5_ESM.xlsx-Gene-Sets-Unnamed_1066
Caption: (Weighted), and Metric for ranking genes (t Test). Values represent the False Discovery Rate (-log**2**)  Supplementary Data 2
Genes (6): SYTL4, SRPRA, TTC9, NUP210, MAN1C1, ADH5

Column: 41467_2018_7987_MOESM5_ESM.xlsx-Gene-Sets-Unnamed_1067
Caption: (Weighted), and Metric for ranking genes (t Test). Values represent the False Discovery Rate (-log**2**)  Supplementary Data 2
Genes (6): NUP35, TTK, TACC3, STK40, FXYD1, PARVA

Column: 41467_2018_7987_MOESM5_ESM.xlsx-Gene-Sets-Unnamed_1068
Caption: (Weighted), and Metric for ranking genes (t Test). Values represent the False Discovery Rate (-log**2**)  Supplementary Data 2
Genes (6): NUP37, STEAP2, EMD, FEM1B, TUBA4A, EPCAM

Column: 41467_2018_7987_MOESM5_ESM.xlsx-Gene-Sets-Unnamed_1069
Caption: (Weighted), and Metric for ranking genes (t Test). Values represent the False Discovery Rate (-log**2**)  Supplementary Data 2
Genes (6): LARP4B, SMARCA1, NUP50, TUBB2A, TAGLN, TNFRSF11B

Column: 41467_2018_7987_MOESM5_ESM.xlsx-Gene-Sets-Unnamed_1070
Caption: (Weighted), and Metric for ranking genes (t Test). Values represent the False Discovery Rate (-log**2**)  Supplementary Data 2
Genes (5): NUP54, TUBB3, RNF144A, SLC7A6, TAL1

Column: 41467_2018_7987_MOESM5_ESM.xlsx-Gene-Sets-Unnamed_1071
Caption: (Weighted), and Metric for ranking genes (t Test). Values represent the False Discovery Rate (-log**2**)  Supplementary Data 2
Genes (6): TAP2, TUBB6, SMTN, SLAIN1, NUP62, VAT1

Column: 41467_2018_7987_MOESM5_ESM.xlsx-Gene-Sets-Unnamed_1073
Caption: (Weighted), and Metric for ranking genes (t Test). Values represent the False Discovery Rate (-log**2**)  Supplementary Data 2
Genes (6): SLC17A9, TUBG1, NEXN, TBC1D1, FBXO17, NUP88

Column: 41467_2018_7987_MOESM5_ESM.xlsx-Gene-Sets-Unnamed_1074
Caption: (Weighted), and Metric for ranking genes (t Test). Values represent the False Discovery Rate (-log**2**)  Supplementary Data 2
Genes (6): FARP1, TBC1D12, TUFT1, U2AF2, CCDC3, NUP93

Column: 41467_2018_7987_MOESM5_ESM.xlsx-Gene-Sets-Unnamed_1075
Caption: (Weighted), and Metric for ranking genes (t Test). Values represent the False Discovery Rate (-log**2**)  Supplementary Data 2
Genes (6): FMO3, TBC1D24, TWSG1, SHKBP1, NUP98, LCAT

Column: 41467_2018_7987_MOESM5_ESM.xlsx-Gene-Sets-Unnamed_1076
Caption: (Weighted), and Metric for ranking genes (t Test). Values represent the False Discovery Rate (-log**2**)  Supplementary Data 2
Genes (6): ACSL5, TXNDC11, NUSAP1, TSPYL5, TBXA2R, MICALL2

Column: 41467_2018_7987_MOESM5_ESM.xlsx-Gene-Sets-Unnamed_1077
Caption: (Weighted), and Metric for ranking genes (t Test). Values represent the False Discovery Rate (-log**2**)  Supplementary Data 2
Genes (6): TEAD1, USP36, NVL, TYMS, TCEAL2, CHL1

Column: 41467_2018_7987_MOESM5_ESM.xlsx-Gene-Sets-Unnamed_1078
Caption: (Weighted), and Metric for ranking genes (t Test). Values represent the False Discovery Rate (-log**2**)  Supplementary Data 2
Genes (6): EPHA3, NXT1, MCTP2, PUS7L, TYRO3, TCEAL3

Column: 41467_2018_7987_MOESM5_ESM.xlsx-Gene-Sets-Unnamed_1079
Caption: (Weighted), and Metric for ranking genes (t Test). Values represent the False Discovery Rate (-log**2**)  Supplementary Data 2
Genes (6): HAUS8, SCRN1, UBASH3B, TAS1R2, TCF19, PDLIM2

Column: 41467_2018_7987_MOESM5_ESM.xlsx-Gene-Sets-Unnamed_1080
Caption: (Weighted), and Metric for ranking genes (t Test). Values represent the False Discovery Rate (-log**2**)  Supplementary Data 2
Genes (6): OAS3, ZFP69, GPR63, TCF7L1, GALNT17, UBE2C

Column: 41467_2018_7987_MOESM5_ESM.xlsx-Gene-Sets-Unnamed_1081
Caption: (Weighted), and Metric for ranking genes (t Test). Values represent the False Discovery Rate (-log**2**)  Supplementary Data 2
Genes (6): NABP1, TCOF1, JAM3, CEMIP, UBE2D4, BUB3

Column: 41467_2018_7987_MOESM5_ESM.xlsx-Gene-Sets-Unnamed_1082
Caption: (Weighted), and Metric for ranking genes (t Test). Values represent the False Discovery Rate (-log**2**)  Supplementary Data 2
Genes (6): LIMK1, WDR18, HSPA12A, DYNLT2, UBE2J1, OCRL

Column: 41467_2018_7987_MOESM5_ESM.xlsx-Gene-Sets-Unnamed_1083
Caption: (Weighted), and Metric for ranking genes (t Test). Values represent the False Discovery Rate (-log**2**)  Supplementary Data 2
Genes (6): UBE2T, TDRKH, PAIP2B, NCS1, ODC1, SH3RF3

Column: 41467_2018_7987_MOESM5_ESM.xlsx-Gene-Sets-Unnamed_1084
Caption: (Weighted), and Metric for ranking genes (t Test). Values represent the False Discovery Rate (-log**2**)  Supplementary Data 2
Genes (5): UGCG, MR1, MSRA, SSR1, TEAD1

Column: 41467_2018_7987_MOESM5_ESM.xlsx-Gene-Sets-Unnamed_1085
Caption: (Weighted), and Metric for ranking genes (t Test). Values represent the False Discovery Rate (-log**2**)  Supplementary Data 2
Genes (6): SHC1, UGGT2, OGFOD1, FSD1L, UCN2, TEAD4

Column: 41467_2018_7987_MOESM5_ESM.xlsx-Gene-Sets-Unnamed_1086
Caption: (Weighted), and Metric for ranking genes (t Test). Values represent the False Discovery Rate (-log**2**)  Supplementary Data 2
Genes (6): SGMS2, SCG5, OGFOD2, TELO2, UGT8, FHL3

Column: 41467_2018_7987_MOESM5_ESM.xlsx-Gene-Sets-Unnamed_1087
Caption: (Weighted), and Metric for ranking genes (t Test). Values represent the False Discovery Rate (-log**2**)  Supplementary Data 2
Genes (6): UHRF1, PTS, TFDP1, SF3A2, OIP5, CTF1

Column: 41467_2018_7987_MOESM5_ESM.xlsx-Gene-Sets-Unnamed_1088
Caption: (Weighted), and Metric for ranking genes (t Test). Values represent the False Discovery Rate (-log**2**)  Supplementary Data 2
Genes (6): PTPRF, SLC46A3, ULK4, TGFB2, MLLT1, OIT3

Column: 41467_2018_7987_MOESM5_ESM.xlsx-Gene-Sets-Unnamed_1089
Caption: (Weighted), and Metric for ranking genes (t Test). Values represent the False Discovery Rate (-log**2**)  Supplementary Data 2
Genes (5): OLR1, IL6ST, HRCT1, IL6, TGM2

Column: 41467_2018_7987_MOESM5_ESM.xlsx-Gene-Sets-Unnamed_1090
Caption: (Weighted), and Metric for ranking genes (t Test). Values represent the False Discovery Rate (-log**2**)  Supplementary Data 2
Genes (5): USP1, THBS1, MAP3K20, MME, OPN1SW

Column: 41467_2018_7987_MOESM5_ESM.xlsx-Gene-Sets-Unnamed_1091
Caption: (Weighted), and Metric for ranking genes (t Test). Values represent the False Discovery Rate (-log**2**)  Supplementary Data 2
Genes (5): USP13, TSPAN31, ERI1, RAB23, OR2C1

Column: 41467_2018_7987_MOESM5_ESM.xlsx-Gene-Sets-Unnamed_1092
Caption: (Weighted), and Metric for ranking genes (t Test). Values represent the False Discovery Rate (-log**2**)  Supplementary Data 2
Genes (5): USP28, THSD4, ORC1, CTDSPL, KCNS3

Column: 41467_2018_7987_MOESM5_ESM.xlsx-Gene-Sets-Unnamed_1093
Caption: (Weighted), and Metric for ranking genes (t Test). Values represent the False Discovery Rate (-log**2**)  Supplementary Data 2
Genes (5): USP37, TICAM2, PFKFB4, NF1, ORC3

Column: 41467_2018_7987_MOESM5_ESM.xlsx-Gene-Sets-Unnamed_1094
Caption: (Weighted), and Metric for ranking genes (t Test). Values represent the False Discovery Rate (-log**2**)  Supplementary Data 2
Genes (5): ZNF668, NDRG2, USP39, TIMELESS, ORC5

Column: 41467_2018_7987_MOESM5_ESM.xlsx-Gene-Sets-Unnamed_1095
Caption: (Weighted), and Metric for ranking genes (t Test). Values represent the False Discovery Rate (-log**2**)  Supplementary Data 2
Genes (5): ORC6, USP5, TIMM10, HNRNPA0, CALM2

Column: 41467_2018_7987_MOESM5_ESM.xlsx-Gene-Sets-Unnamed_1096
Caption: (Weighted), and Metric for ranking genes (t Test). Values represent the False Discovery Rate (-log**2**)  Supplementary Data 2
Genes (5): OSBP2, VCAN, TINAGL1, SPIDR, SLC30A1

Column: 41467_2018_7987_MOESM5_ESM.xlsx-Gene-Sets-Unnamed_1098
Caption: (Weighted), and Metric for ranking genes (t Test). Values represent the False Discovery Rate (-log**2**)  Supplementary Data 2
Genes (5): OXNAD1, PTPN21, TK1, VWA3B, VGLL4

Column: 41467_2018_7987_MOESM5_ESM.xlsx-Gene-Sets-Unnamed_1099
Caption: (Weighted), and Metric for ranking genes (t Test). Values represent the False Discovery Rate (-log**2**)  Supplementary Data 2
Genes (5): WDHD1, FAT1, P4HA1, ARID5B, TM4SF20

Column: 41467_2018_7987_MOESM5_ESM.xlsx-Gene-Sets-Unnamed_1100
Caption: (Weighted), and Metric for ranking genes (t Test). Values represent the False Discovery Rate (-log**2**)  Supplementary Data 2
Genes (5): PABPC1, EME1, NKX3-2, WDR18, TM7SF2

Column: 41467_2018_7987_MOESM5_ESM.xlsx-Gene-Sets-Unnamed_1101
Caption: (Weighted), and Metric for ranking genes (t Test). Values represent the False Discovery Rate (-log**2**)  Supplementary Data 2
Genes (5): WT1, PAFAH1B1, TMEFF1, DYNC2I2, DPCD

Column: 41467_2018_7987_MOESM5_ESM.xlsx-Gene-Sets-Unnamed_1102
Caption: (Weighted), and Metric for ranking genes (t Test). Values represent the False Discovery Rate (-log**2**)  Supplementary Data 2
Genes (5): FBXL7, TMEFF2, PAICS, WDR4, JPH2

Column: 41467_2018_7987_MOESM5_ESM.xlsx-Gene-Sets-Unnamed_1103
Caption: (Weighted), and Metric for ranking genes (t Test). Values represent the False Discovery Rate (-log**2**)  Supplementary Data 2
Genes (5): TMEM119, MAP4, POC1A, CHID1, PAK1IP1

Column: 41467_2018_7987_MOESM5_ESM.xlsx-Gene-Sets-Unnamed_1104
Caption: (Weighted), and Metric for ranking genes (t Test). Values represent the False Discovery Rate (-log**2**)  Supplementary Data 2
Genes (5): TMEM120B, PRPS2, PAK2, WDR5B, MAN1A1

Column: 41467_2018_7987_MOESM5_ESM.xlsx-Gene-Sets-Unnamed_1105
Caption: (Weighted), and Metric for ranking genes (t Test). Values represent the False Discovery Rate (-log**2**)  Supplementary Data 2
Genes (5): PAK3, SKIC8, SRPRB, PDXK, TMEM127

Column: 41467_2018_7987_MOESM5_ESM.xlsx-Gene-Sets-Unnamed_1106
Caption: (Weighted), and Metric for ranking genes (t Test). Values represent the False Discovery Rate (-log**2**)  Supplementary Data 2
Genes (5): PALB2, CMTM4, ABI2, WDR62, TMEM139
